Paper: PMC7228959
Source: Rummagene, which extracts columns of genes from supplementary tables. Genes are given as human symbols even where the study used another organism, and not in the table's order.

Column: 894_2020_Article_4393.nxml--Atoms
Caption: The sulfur atom exhibits a very high positive Bader atomic charge (2.**3**)  Bader charges and atomic volumesS1O1O2N1N2C1C2C3C4C5C6C7C8C9C10
Genes (9): C12orf57, C2, C3, C4A, C5, C6, C7, C9, PSMD1
